Paper: PMC10673625
Source: Rummagene, which extracts columns of genes from supplementary tables. Genes are given as human symbols even where the study used another organism, and not in the table's order.

Column: nihms-1921727.nxml--Tothill
Caption: through these different studies to provide a greater understanding of the different molecular subtypes [**Table 1**]  Epithelial ovarian cancer subtype classification and characterization. Subtype classification overlap and clinicopathological correlation adapted from Tan et al. (2013)[44] with permission from authors. Gene expression profiles combined from Tan et al. (2013)[44], Tothill et al. (2008)[61], and The Cancer Genome Atlas (TCGA; 2011)[62]. Snail subtype expression levels obtained from Tan et al. (2015)[44]C3C4C2C1C5C6*
Genes (5): C2, C3, C4A, C5, C6
